Paper: PMC6810434
Source: Rummagene, which extracts columns of genes from supplementary tables. Genes are given as human symbols even where the study used another organism, and not in the table's order.

Column: aaw3113_Table_S3.xlsx-Table_S3_GO_analysis-Unnamed_12
Caption: Table S3
Genes (406): USP32, ZNF703, SKIC8, CCT3, APTX, CPVL, TARDBP, CPSF6, TUBB, SP1, ATP2A2, EEF1A1, DHX9, TRIP13, SERPINH1, PPP2CA, DPF2, TPX2, FILIP1L, IDH3B, SLC25A3, ACAA1, CCT4, CAD, H3C7, CHD4, CLN6, KPNA2, EEF2, HNRNPL, IARS2, CABIN1, SPTLC1, H2BC18, ATP5F1C, YWHAE, RBBP7, PTK6, NUP214, EIF4A1, GANAB, TXN, TMPO, KIF22, TRIP6, ALDH18A1, FASN, DLD, PRPF39, MYL12A, XPO1, RPS15, PARP1, YWHAZ, TP53, ETFA, P3H1, SLC33A1, DYNC1H1, TMED5, SEC61A1, SLC3A2, HSPA6, RPS10, VPS4A, H2BC12, SUPT16H, DNAJA2, DR1, H2BC17, NT5DC2, ECI2, YARS1, TUBB6, SKIL, TYSND1, PDHA1, RNH1, VDAC1, FOXC1, PDHB, PGRMC1, CCT5, PNKP, TUBA1C, NFATC1, RAN, SRM, RPS4X, DNAJA1, RPN1, NONO, IPO4, WDR77, SAMHD1, TM9SF3, EFTUD2, CAND1, COPB1, HNRNPM, CDK1, H2AX, PAICS, SNRNP200, DPY30, SKP1, ERLIN2, ACTB, AP3M1, IARS1, EDC3, MYH9, NDUFS2, SSR4, CEBPG, ADNP, KHDRBS1, H2BC11, GART, ZNF148, TMX3, PCMT1, RUVBL1, NCAPH, DCP1B, ACACA, NEURL4, ABCB10, GRB2, MAPK1, HDHD5, NUP205, L2HGDH, SERPINB6, XRCC5, GFPT1, LDHA, MITF, NUP160, PTBP1, CFL1, UPF1, XPOT, XPO5, H3C14, HLTF, UQCRC2, CNP, DARS1, NFIC, MRI1, VRK3, NCLN, PSMC3, SMARCC1, CENPM, MSH6, ALDH7A1, MCMBP, RPA2, SLC25A6, ADPGK, MACROH2A1, HNRNPK, VDAC2, NDRG3, HNRNPA1, DCP1A, GMPPB, MCM7, ACTA1, BMAL1, MTHFD1, TNPO1, GMPS, PRUNE1, SUN2, NFIX, HMBOX1, WDR6, HNRNPH1, FASTKD2, MCM6, DDX6, HSPD1, GCN1, ORC5, SAE1, MSH2, SUCLG1, ALDH6A1, MAP2K2, CDK4, YWHAQ, CUX1, MYL6, PPP2R2A, KDM1A, PPP3CA, ERP44, E4F1, ZBTB14, OGT, HK2, ACADSB, TUBB3, CTBP2, PCNA, ARF4, MCM3, DIS3, HSPA1B, SSBP1, SMAD3, HMGA1, RTCB, NCKIPSD, POTEE, ABCD3, DDX39B, LGMN, PBX1, HSPA2, RUVBL2, AARS2, DHX15, HIVEP1, ILF2, GLDC, WDR5, HDAC1, EIF4A3, MTA2, DSTN, GRN, CRTAP, PPP2R1A, TCP1, PPM1F, SSRP1, CCDC47, DCXR, H2AC18, TUFM, DEK, NUP133, MGA, ARL8A, EIF3F, PRKDC, RPS7, H2AZ1, EIF3I, PSMA4, HIC2, RHOC, CCT8, PGM3, CCT7, CAPZB, RPS14, FOXK1, HACL2, MMS19, POLB, DCTPP1, ZBTB2, IPO7, NTPCR, USP9X, SMAD4, MCCC2, SP3, UBN2, RACK1, HAT1, SF3B3, SMARCA5, IMPDH2, CSE1L, UBN1, MEIS2, HDAC2, CBX1, NHLRC2, BANF1, EEF1G, POLDIP2, RPN2, SUN1, SMAD5, PEX19, IPO11, BEND3, CEP170, ZNF384, FOXK2, DCAF7, HOXA10, TUBA4A, ACADS, PSMD2, TFEB, MCM4, PABPC1, BAG3, PARP2, TOP2A, ACBD3, TFE3, NUP155, MDC1, TNPO3, SATB2, RFX1, SF3B1, RANGAP1, HNRNPU, UNCX, IDH3A, PDIA6, NAMPT, MATR3, SLC25A11, GNPAT, EIF5A, PRDX1, RPL17, XRCC6, HIRA, G6PD, PSMC4, ZBTB21, SMAD1, CTPS1, EPRS1, TOR1AIP2, HERC2, TUBG1, SSR1, CPSF3, DDX39A, CLTC, XRCC1, ATP5F1A, H3-3B, RBBP4, RREB1, BAG6, KPNB1, BCKDHA, RTCA, TMEM33, SKIC2, NDUFA10, SKI, OAT, ATL3, LMNA, COPA, BUB3, RFC5, SMAD2, PRPS1, LMNB2, MYH10, LIG3, HPRT1, PPP6C, LEMD3, ZFHX4, USP7, TMUB1, H4C16, NUDT11, CCT2, MEIS1, ATP1A1, SLC16A1, GALK1, SDF2L1, TFCP2, CIC, MAX, BCL11A, LRPPRC, IPO9, NFIA, PHGDH, ATP5F1B, HDAC6, RPS8, WAPL, ARID1A, DDX1, EMD, AUP1, MAZ, LMNB1, NFATC3, ACAT1, CCT6A, SMAD9, UBP1, MTHFD1L, ARF1
